Paper: PMC8933915 (part 3 of 7)
Source: Rummagene, which extracts columns of genes from supplementary tables. Genes are given as human symbols even where the study used another organism, and not in the table's order.

Column: 12935_2022_2542_MOESM1_ESM.xlsx-MDA-2-DG_vs_MDA-CTR-Unnamed_1
Genes (530): MEPCE HERPUD1 TES TSC22D1 OGT EGR1 SFXN3 FLNA CTH ELOF1 MXRA7 EHD4 NOG LAMB2 ZFP64 RALGDS CALCOCO1 NAGLU ABHD14B SLCO4A1 ABLIM3 ATP8B1 MYO1C CARD6 PTPN23 EMP1 PODXL COL6A2 VEGFA SLC3A2 AHNAK2 AKAP12 FHIT BBOF1 TM4SF19 LRP10 EPAS1 ARHGEF3 RBCK1 FOS CCNDBP1 SH2B3 STPG1 EXD2 CD151 SEC31A RPS6KA2 DNASE2 GREB1L IGFBP7 RING1 MANF ABCA3 CRELD2 TCIRG1 ANTXR2 CORO2B TLCD3A FBXO32 UFM1 WWTR1 WSB1 NBPF1 SLC39A13 ILK TNFAIP3 ARPC1B SERPINE2 RIPK2 CDKN1A GSTO1 INPP1 MAGED1 ELL2 LAMC2 TMEM106A FNIP1 SMIM19 SLC25A6 IL15 KCTD13 CTSB MAGI1 CYB5D1 SYS1 AGTRAP FBXW5 SAT1 MYD88 ZYX ACSL5 CLDN12 UNC93B1 SLFN5 OS9 ARHGEF2 IER2 ZNF311 LRATD2 XBP1 BBS9 PLEKHA6 ICA1 GFPT2 PTPN14 TRIM27 LRIG1 FURIN SLC10A3 PXDC1 TPBG CAVIN3 ASS1 MCL1 FMNL2 HLA-E JUND DNAJC4 SEC24D FMO5 TPP1 ATP6V0A2 TNC VEGFC CASP4 SEMA4B SH3KBP1 ERO1B SLC39A14 SLC35E2B GRN MGST3 KRTAP2-1 ARRDC4 PINLYP LOXL1 DAP CDC42EP2 DLGAP4 NAGK TNFSF15 ARRDC3 CCNG2 TTC17 ALOX12B NR1D1 VPS28 KDM7A HEBP1 PAQR6 SAMD5 TMEM255B SMAGP DOCK4 EPS8L2 MOB3C TMEM71 RGMB PLXNA2 P4HA1 FHL1 BMERB1 TCEA2 MGAM2 TGFBR2 NME6 SIK1 CLMP FLNB QTGAL SLC6A9 TCP11L2 OPTN WARS1 CUL7 RASGRF1 ABCC3 SLC9A1 ATP13A2 MMP1 DUSP5 SLC22A4 VPS11 PDIA6 PCDHB10 CREBRF STK4 ERMAP SPOCD1 REPS2 ANXA6 MYC SDC3 ALOXE3 MSLN CD59 MALL SNCAIP MMP14 PDLIM5 MEI1 TMEM156 MTMR11 MCTP1 C19orf33 SDF2L1 PCBP3 STC1 ITGA3 PAPPA2 TANK PLAAT3 PTPN22 SLC25A23 E2F5 CDK2AP2 ZBTB45 LZTR1 NPAS2 HLA-B ATP6V0A4 SOX9 TIMP1 SLC38A7 SLC1A4 RUSF1 PRNP ZEB1 IRF9 STX3 FBXL14 SNAI2 PPP1R15A ATG2A UBA1 CHAC1 AGA THSD4 PMAIP1 EBF4 YPEL3 PDIA4 CDCP1 SPRY4 DRC8 DNAJB9 PDCD1LG2 NEDD4 MAT2A PPFIBP1 SYNJ2 PARVA GATD3 LACC1 CD58 CTSS STEAP3 CD276 NPEPL1 P2RX4 ARSD PHLDA2 NECTIN2 TMEM143 ZER1 TGFB1I1 VAMP2 RAC2 DUSP6 HSP90B1 KDM4C VEPH1 WDR55 PTPRE GSN CREB5 PAX8 TSACC NRSN2 PHYHD1 IRAK2 SLC48A1 BHLHE40 CST3 GJB3 HECTD3 TMEM222 CREG1 FMNL3 DNTTIP1 SMDT1 DUSP4 RETSAT PKIA ARMCX6 SIL1 ZFC3H1 LOX PHYKPL NIPAL2 COPA TIPARP SERF2 CSF3 ADGRG1 TRAM1 FGF5 NMI STAT6 KLF5 PAQR5 H6PD SLC16A1 GMFG PSAP RCAN3 TMEM63A TINF2 MCFD2 SPTLC3 HDAC10 CLIP4 IL1A BCLAF1 PLXNA3 ASIC3 MROH1 SLC2A14 PRSS3 PGAP6 SERPINB8 NHERF2 NAV2 HES1 PCED1A DUSP10 TMEM50B LRRC8A BORCS7 IL1RAPL1 FLCN CATSPER1 ANOS1 SASH1 PNRC1 SERPINE1 EPHB2 ROBO4 AKR1C3 FAM114A1 LGALS3 ABL2 SERTAD1 AP1G2 ITPR3 PDE2A VCF1 LHPP RAB33B ADTRP LMO4 TMEM158 SEL1L3 CTBP2 FBXL2 RGL1 PTPRB FN1 PCK2 JUNB QPCTL SERINC2 STAT2 ESAM GYPC TP53INP1 PKIG RNH1 PLPP5 RNF19B STUB1 NAALADL2 HBP1 TMEM154 OAF LRRC41 EHD1 IER3 DENND6B SHANK2 ADAMTSL1 SAT2 SLC20A1 CHPF DUSP1 NR1H2 RUNX2 PPP2R5B DALRD3 FILIP1L HDAC9 SHISA4 TLR3 STING1 PTK2B EIF2S3 HSPA5 DHRS12 TIMM9 B3GNT5 HYOU1 SH3TC2 SLC52A2 PSORS1C1 MILR1 STX5 DNAJC3 SPATA20 PGLS ACVR1 OSBPL7 IDUA PRSS23 GLRX IL31RA SHARPIN SRPX2 ATOSB BLZF1 TGIF1 TRIB3 RHOB ARRDC1 TMED3 CITED2 CCDC92 RFX3 FKBP2 JUN CRELD1 TXNIP NDRG1 EPHX1 IRF2 TMEM171 KLF7 SLC37A1 COL27A1 MYEOV ARMCX3 CD9 RAB6A POLD4 KLF6 SYT1 SLC67A1 CA13 MKNK1 S100A6 PTRHD1 ZNF81 PKM DYSF R3HDM4 LAMB1 DBNDD2 ENTPD7 ANXA3 SLC2A6 MEIS3 CBLB CDH4 BHLHE41 TMEM87B VPS51 GADD45A LRRC20 ZNF114 ZFP36 TRIM8 TRIB1 YPEL5 PITPNM1 PYGB IGFBP6 TRIB2 TAPBP IFI16 KRTAP2-2 CDA AKR1C1 ITGA2 PLAT LRMDA SLC2A3 ZBTB43 TLR4 PLEK2 CTSD GRAMD1A HEY1 CAMK2N2 KLF4 PC CYTH2 SGK1 GLIPR1 BCAR3 EPGN FAM167A TMEM150A EVC WIPI1 ORAI1 GFPT1 GPR17 ABTB2 YIF1A IL7 HMGA2 LURAP1L IRF2BP2 LCA5L CYP4V2 EEIG1 HLA-A CHST11 MAP3K7CL CALB2 IL1B

Column: 12935_2022_2542_MOESM1_ESM.xlsx-MDA-2-DG_vs_MDA-CTR-Unnamed_7
Genes (130): FANCD2 BRCA1 PASK PSMD1 HNRNPCL4 LTV1 ARHGAP11B CENATAC DRC4 PPME1 BLM PHLPP2 NUP155 PREX1 ABHD3 MCM10 ZNF780A SNX32 ATAD2 COQ3 HMGN5 KRT80 DARS2 H2AC4 SLC38A8 TUBA4A CHPT1 NCAPD2 DNA2 NMU HMBS ZNF530 AS3MT CTSV TAF5 PIR KIF2C ASAP3 MT-ND6 FSAF1 CD1C AFG2A SEMA3E H2BC14 SKP2 IFT70A ENKD1 TMEM167A ASTL BAHCC1 FRRS1 SUPT20HL2 PRIM1 TTF2 VPS13C OR52K2 CAVIN2 MLLT11 CCDC54 ARHGEF39 RUVBL1 AGPAT4 PRR3 MYOM2 POLE2 TBC1D31 EDEM1 TP53I11 RIPOR1 CDCA2 GAGE10 MICALL2 H2AC15 MCM6 RIBC1 FAM153A POLQ PHF20L1 APCDD1 SNX5 DCLRE1A WDR17 MYBL2 ANP32E POLA1 MNS1 METTL25B MUC12 FFAR1 RUMY4 RFC3 FAM133B SIDT1 OGDHL CHMP7 MYPN CDKN3 MATN2 ATP6V1E2 MASTL EPPIN-WFDC6 ZNF594 ING3 TCEAL5 TUBA3E HELLS CRLF3 UBE2S ZNF738 JAZF1 PRAMEF2 CCNA2 NCAN H4C1 SNRPA1 FAM25A PRPF39 UCP2 HES4 APOE TIAL1 RAB9B FBXO5 RNF220 TOX2 MS4A4E CEP97 POGZ AP1M1 ROR1

Column: 12935_2022_2542_MOESM1_ESM.xlsx-MDA-2-DG_vs_MDA-CTR-Unnamed_13
Genes (554): CSTA ZNF160 LOX CRELD1 NR1D1 MEPCE OPTN MCL1 COPA SAT1 RGMB PTRHD1 CST3 TPBG SLC25A6 MCFD2 CD58 PHLDA2 OS9 DLGAP4 VPS28 CDC42EP2 MALL ATP6V0A4 TRIB3 FAM114A1 SMAGP PINLYP KLF2 SESN2 DAB2 NME6 C12orf57 VAMP2 SYNJ2 CD59 RPS6KA2 HEBP1 SERPINB8 STX5 SLC2A14 UBE2L6 SCAMP4 ZNF114 MEIS3 GBP3 ATP8B3 EXD2 YPEL5 TIPARP PDIA4 CTSO ZFP64 JUND FMNL2 PLXNA3 SLC25A23 IGFBP4 SLC35E2B KCTD13 TRIB2 ERRFI1 PLEKHA6 AKAP12 CTSS HSPB2 PROS1 P2RX4 MAVS PTPN23 HEY1 MANF FLCN LGALS3BP RAC2 PCED1A MAP1LC3B STAT6 SERPINE2 BHLHE40 TGFB1I1 SLC37A1 LAMC2 COL27A1 ALOXE3 P4HB SSR1 ITGA3 CCRL2 PNRC1 COL6A1 LAMA1 PCBP3 PRSS23 CORO2B MXD4 PTPRB LY96 NBPF1 ZER1 DNAJC4 STX3 ATG13 TRIM25 LURAP1L MTMR11 LOXL1 PXDC1 PAX8 SHISA4 PLAAT3 TGFBR2 CDCP1 DUSP6 MCTP1 TIMP1 PHYHD1 S100A13 INPP1 EML6 SH2B3 PKM SOX9 ITGA2 NDRG1 AP1G2 IER3 DUSP5 QTGAL NABP1 PTPN22 RING1 TMEM255B CUL7 ZNF185 MGAM2 PARVA FAM167A CBLB ARHGEF2 GRAMD1A ABTB2 FBXO32 IL1A KDM4C ZNF81 CATSPER1 CYB5D1 ABHD14B PLEK2 MYO1C UFM1 NRP1 MXD1 KIFAP3 BCL7B SPTLC3 HMGA2 GPR108 CHMP2A NECTIN2 LTBP4 PDLIM5 SERINC2 S100A6 NEDD4 CCDC92 DBNDD2 HECTD3 BACH1 ZYX JOSD1 C19orf33 ICA1 LRRC8A TLR4 KRTAP2-2 SQSTM1 TMEM63A LDAF1 XBP1 KLF4 KDM7A HSP90B1 DUSP1 EVC SUMF2 DOCK4 IRF2 ZNF33B ELOF1 LAMB1 BBS9 TNC NPAS2 TCP11L2 EBF4 TRIOBP C11orf68 FGF5 YPEL3 AKR1C3 GSTO1 GLRX CALCOCO1 EPHX1 R3HDM4 CD151 TMEM171 HES1 EPAS1 PML PODXL FMO5 VPS35L CDKN1A VEPH1 OAF BDH2 HSPA5 MYC SLC52A2 HLA-E TRIB1 HBP1 TRIM27 CITED2 SRPX2 SLC3A2 SPRY4 RETSAT SERPINE1 TGIF1 ADGRG1 ZBTB43 SUN1 ATP13A2 ZBTB1 SDC3 SERTAD1 DNAJB9 CHAC1 PGAP6 MEI1 ERO1B NIBAN2 ZFP36L1 SLC35D2 ADTRP MMP14 CAVIN3 SLC67A1 DUSP10 LHPP IFI16 TMEM150A DENND6B UBA1 CCNJL TM4SF19 MAGED1 ITPR3 NMNAT2 GLIPR1 TCEA2 GSN MROH1 ABLIM3 GMFG FBXW5 RGL1 PSORS1C1 PHC2 ERMAP PYGB SLC39A14 PDCD1LG2 TNFSF15 UPP1 GFPT1 ORAI1 RUSF1 SIL1 SFXN3 ZFP36 PYCR1 TMEM156 IL1RAPL1 KLF7 GTF2IRD2 PPFIBP1 VEGFA DNTTIP1 SH3KBP1 NHERF2 SLC33A1 SLC16A1 VPS26C DHX34 SPX NMI NIPAL3 FNIP1 LRIG1 ASS1 CAPRIN2 G0S2 TAPBP NAGLU CLIP4 BORCS7 JUN PLXNA2 PLAG1 HLA-A EGR1 ARHGEF3 RIPK2 PAQR6 SNCAIP TES SLCO1B3 ARMCX3 NUCB1 PRNP MXRA7 PDIA3 IL31RA CARD6 PSAP NOP53 SLC2A6 SNAI2 TTLL3 SEMA4B PDE2A BLZF1 SLC6A9 ACSL5 AKR1C1 SLC22A4 STING1 TMEM43 MOB3C MYOF TMC7 DAP RASGRF1 GYPC GPR17 B3GNT5 UNC93B1 SSR4 IRF9 AHNAK2 SPATA20 VPS51 PLEKHG4 RNF19B DNAJC3 MICAL2 NAGK ANXA6 LZTR1 CREBRF ARPC1B CAPN1 ANTXR2 CSRP1 CRAT PITPNM1 AMIGO2 TRIM4 THSD4 CD44 MKNK1 ATG2A TINF2 ABCC3 SLC48A1 CASP4 CHPF SLCO4A1 DUSP4 CREG1 TTC17 PTK2B CTH SELENON EMP1 ELL2 GADD45A WWTR1 SHARPIN IRAK2 SGK1 MAP2K7 SLC39A13 CTSD WIPI1 PLPP5 ARRDC1 GRN TNFAIP3 FHIT PELI3 IGFBP6 TCIRG1 LRP10 PDIA6 CAPG CREB5 KLF6 TANK KRTAP2-1 TBC1D17 EEIG1 LRMDA TRAM1 ASIC3 OGT LEMD2 TSACC TMEM71 BBOF1 CDH4 SEL1L3 EIF2S3 CYP4V2 SASH1 VEGFC LRRC20 DYSF CDK2AP2 HDAC10 EPS8L2 ESAM ROBO4 NPC2 PARP3 COL6A2 WDR45 ZEB1 CTBP2 RNF126 CMKLR2 STAT2 HLA-B TMEM87B POLD4 RALGDS HERPUD1 MSRA LGALS8 TSC22D1 EDN1 WARS1 CD9 SMIM19 STEAP3 PPP2R5B TMCC3 PIK3R2 SHANK2 PLAT OSTF1 ME3 HDAC9 SLC20A1 NR1H2 DNASE2 PGLS CLDN12 PAPPA2 CDA WDR55 GSTK1 VPS11 PRSS3 MSLN PHYKPL EPB41L4A GFPT2 TMEM154 ARRDC3 ASPRV1 ATP6V0A2 EPS15 TMEM143 COL13A1 HGSNAT DHRS12 ARSD PPP1R15A HYOU1 SEC31A STPG1 MMP1 TUBB6 FLNA RNF103-CHMP3 FKBP2 GATD3 EVI2A FHL1 IGFBP7 TPP1 H6PD TXNIP ABCA3 SPOCD1 ABL2 LMO4 TRIM8 PCDHGC3 SLC10A3 SLC1A4 ADGRE5 RPL27A NDE1 LGALS3 CA13 CTSB RNF170 FILIP1L EHD4 MILR1 MGST3 TMEM158 SEC63 PAQR5 HM13 LAMB3 AGA MANBAL IER2 ANXA3 PLD3 EHD1 SLC2A3 CRELD2 ADAMTSL1 CALB2 FLNB ENTPD7 ANKH STC1 NIPAL2 RHOB DALRD3 RBCK1 ANG BCAR3 MVP

Column: 12935_2022_2542_MOESM1_ESM.xlsx-MDA-2-DG_vs_MDA-CTR-Unnamed_21
Genes (19): SEMA3E H4C1 UCP2 RIBC1 SIDT1 TAF5 JAZF1 H2AC4 PIR SNX5 PPME1 POLE2 MNS1 DARS2 ZNF594 H2BC14 HELLS CRLF3 ATAD2

Column: 12935_2022_2542_MOESM1_ESM.xlsx-MDA-MET_vs_MDA-CTR-Unnamed_1
Genes (857): CSF1 WDTC1 CSF3 RORA MAP3K13 MAP1LC3B RAB6B ZBTB10 IGFBPL1 TCP11L2 TGFBR3 ITGAM PTH1R SNRPD2 RFFL RBMS3 B2M CSF2 TM7SF3 NAP1L1 DDIT3 TENT5C MYOF SBF2 SERPINB9 GRINA FOXN3 LRRC75B RFX3 TP53INP2 DSTYK ESAM TRAF3IP2 APOBEC3D PFDN5 IER5 SEC61G S100A6 POLR1D R3HDM4 ARL5B BMP2 MSL1 C12orf76 NQO1 DENND3 ANKZF1 CHMP5 TBC1D30 LRIG1 CAPN1 TTC39B BHLHE40 BACH1 RPS25 LRP1 LCA5 TBCA HINT3 NR4A2 FAM110A KDM5B AREG MFGE8 EPHX1 CHRM3 LDOC1 MFSD6 ZER1 BTN3A2 RAD1 DLC1 CA13 TXNIP AKR1C3 LYST SATB1 SAV1 MTMR11 C6orf136 CST3 IL6 CDKN1B FAH TEF ATF7IP PDP2 GMPR RFPL4AL1 RARB SP110 ARID3B SRPX2 BMAL1 SEC31A CNKSR3 BUD31 RNF169 LRRC8A JUP DUSP5 GALNT6 CNBD2 ZNF184 COX10 FHL1 RSRC2 DNAJC7 COX7B ELOF1 CFB H1-0 ZDHHC1 CRTC2 KLF4 LDAF1 IL1RAPL1 ACAD11 XPO7 UBA6 GPCPD1 PSMC6 NFIL3 LIF NIPSNAP1 ZNF532 PLEKHO2 GKAP1 KLF6 CTTNBP2NL ADGRG1 TCEA3 FBXO3 OGA TIAL1 HDIP1 SLC25A27 UPP1 ASIC1 SPIDR CREB5 PSMB9 NRP2 PTPN14 H1-10 NNMT ATP6V1F FIGN TMEM71 CCN1 CCN2 RNF123 UBE2H GPR75-ASB3 KLHL36 RPL36A IL31RA CLK4 RALGDS PHLDA2 PHLDA1 EPS8 LRRC58 JUND TIPARP PRKAR1A GPI DHRS1 SGK1 CHRDL1 DUSP6 POGZ RTN2 BDH2 DPYD DAB2 FBXO32 ARHGEF26 MRPS5 BCAT2 BCL7A NBR1 ABCC3 IFIH1 F11R LSM6 RYBP CXCL2 CSNK1E COL6A2 JUNB TPP1 GNS MYADM ALDOC IL12A MLLT11 RPL7A LRMDA NFKB2 CREG1 DDT NR1D2 DDIT4 CCNG2 B3GNT3 GSN NISCH REPS2 CLIP4 TMEM158 PPM1K NOG PDE4D IRAK2 CLDN12 PLD3 PTAR1 HMSD MBNL2 DOCK2 YOD1 HEBP1 HBP1 COMMD6 OSR2 CDS1 ANKRD37 STAT2 GSTM4 CBFA2T2 PNPLA8 DGKD SLC2A1 PROCR TPBG ZBTB43 STK17B PPP1R3B ST8SIA4 NPC1 HLA-E PMAIP1 TOMM7 C11orf68 RGS3 HES7 PLAG1 NFYA SIAH2 ING1 GRAMD1C MMP14 ADPRM GLRX ZNF143 SEMA4B ZBED11 FBXL5 ERAP1 CACNA1A BRK1 AHR QPCTL CSRP1 FLNA IL1RAP PLAUR BCLAF1 CEMIP2 RGS9 TMEM59 EPAS1 CREM ZFHX4 CTSB ABCA3 ARHGEF3 KISS1 KLF3 FLOT1 TNIP1 MEF2D MAFF MAPT HES1 PNPLA2 ENO1 ADM PLAC1 B4GALT3 CASP4 GYPC PRKAB2 CAMK2D CALCOCO1 PGM3 MIEN1 PPARG APLP2 SLC48A1 IFI6 ATP13A3 ERAP2 NOL4L TMED4 RPS6KA2 CPEB2 ATF3 SIK1 ZBTB5 ARMH4 SLC16A1 RFPL4A TTBK2 CISH GADD45B HLA-A TPM4 EZH1 MYEF2 TTLL3 SP6 CDR2 LIPG SIPA1L1 UBE2E2 TPD52L1 DNMT3B FOXK1 GALNT3 MZT2B IRF9 SRPX STEAP2 GRPR TMEM91 ETS2 CORO2A CHMP2A ZFP36L1 STX7 CDK7 ASS1 TMEM238 CXCL1 ECSCR RAP2C ACSL5 VPS41 SHANK2 NDUFA2 BET1L TNC CACNB4 FHL2 GLIPR1 ID1 PLAT DLG4 MCL1 RSRP1 BBS9 PLEKHA6 HK1 NUP210 SLC43A1 PGK1 WIPI1 UIMC1 TSC22D3 VEPH1 INSIG1 IER3 OSER1 MPZL2 LRP2BP HBEGF DUSP10 FHIP1A FURIN TNFRSF11A GRAMD1A EPGN NDRG1 PDLIM1 ELL2 C1S CTSH FGD6 ARLN TRABD2A ALDH7A1 GOLPH3L BNIP3L BLVRA SNAI1 TRIQK CLK1 CD274 VAPA UFM1 COG5 METRNL TCEAL4 EXD2 ZNF697 UVRAG ARL6IP5 ORAI3 DRAM2 SAT2 THRAP3 IRF1 YPEL5 TAPBP GNAZ ATRX BACE2 STK17A PNRC1 CDKN1A CXCL3 TBC1D15 GALC IDH2 ZFC3H1 SOD2 CCDC28A CTSD DBNDD2 SAMD4A STING1 SCAMP1 RBFOX3 KCTD13 DMAC1 MXI1 LAT2 PABIR3 BCL6 ERO1B WBP2 CERCAM HSPA5 BAMBI CDC42EP4 RNH1 DNAJB9 ST3GAL1 MCTP1 FEZ2 LGALSL LCP1 CD276 SH2B3 SINHCAF HLA-B SNX5 TRPT1 PCGF1 CLDND1 POLD4 RIN2 PPP1R15A RUNX2 CCL20 HAGH BHLHE41 S100A13 CD68 HADHB TAGLN3 C3 PTK2B ADA SLC1A3 FNDC3B LHPP PTPRO IL1A VPS8 ZEB1 PROS1 OS9 ANXA6 RRAS OAF ARG2 NAMPT DBP MYH9 NFE2L2 LEMD2 GABARAPL2 PDLIM5 RGS2 G0S2 IL1B CRY2 IGFBP7 FHIT EGR1 BET1 KLHL24 DEPP1 DUSP4 TDRKH LIPH PTPRE IL13RA1 ATG13 AK3 GRN FBXO8 WDR59 ACOT13 TMEM167B B4GALT4 BTN2A2 PIGV BSDC1 DPP4 SEZ6L2 BEX5 HCFC1R1 VAMP2 IRF2 AP1G2 GATA2 SNCAIP OSTF1 CEBPB CUX1 ROPN1L BLOC1S3 CD55 RETREG3 DCTN3 YPEL2 UBE2L6 PIM1 TTC23 SGTB SERPINE2 STC1 MSMO1 NFKBID OSBPL6 ZDHHC8 STX8 SEL1L3 CUL7 CSTA INPP5B PTPRJ MTMR3 ARFGAP3 R3HDM2 CCL2 H6PD ACSS3 ST3GAL5 ARRDC3 SEC23A TNFRSF10B ERICH2 FBLN5 ITGA5 EFNA1 ARMCX2 NCEH1 CHMP1B GADD45A EIF2S3 SLC25A23 MAGED1 FXR2 CD9 KDM5C SLC2A3 ESRP1 CARD19 MAP3K7CL SLC11A2 TRAPPC4 LPCAT4 CRAT NAV1 IFI27 HSD17B7 ABTB2 FKBP14 ZNF25 PPP2R5B SRGN ZFP36L2 GMFG TCF7L1 NEDD1 CBLB WWTR1 NEU1 PLK2 INO80D SNX33 PLAAT3 WWP1 LRP10 LOXL1 FAM8A1 CAPG ITGA6 SLC25A37 POU2F1 DNAJC4 AGTRAP MIDN ALDH2 AKR1B1 PLEKHA2 TGIF1 DEPDC7 MYC NFKBIA MRPL34 MYO9B KDM4C ICAM1 GRAMD1B CAMLG CRELD1 UGCG KLHL15 IFI16 ABCA1 NR4A1 USP3 DGLUCY COX17 C9orf72 RIPK2 ZFP36 KLF9 S100A3 CDA POLR3D GEM ETV6 MDFIC HLA-C NFKBIZ FOS TMEM143 GBP2 ELP2 HEBP2 SERTAD2 IGFBP6 ADAMTS1 CELF2 SIX1 TSPAN13 FOSL2 UBE2W PER3 UBA1 PELI2 FBXO36 TM4SF1 ITPRIP JUN SERPINB1 HSP90B1 VPS33B SQSTM1 BLOC1S1 RPS3A LRRC41 PVR SERTAD1 RBM24 SAA1 SDC3 HERPUD1 RBM26 BIRC3 SLC25A1 HSPG2 DEF6 NR1D1 CTBS NLRP1 SERPINA1 SLC20A1 NIPAL3 PKM NUAK2 CALB2 STARD4 PPARGC1A TNFAIP3 PITPNM1 MLXIP MOGS EAF1 SEC24D NOCT DYSF NECTIN2 TRIB1 MKRN1 CA9 TAP1 SPRY4 GAB2 VGLL4 DALRD3 PELI1 LGALS3BP TGOLN2 PPM1B MPST HDAC5 SQOR NKX2-1 RBM7 AOC2 CSRNP1 HLTF CCNL1 REL FOSB LATS2 LTBP4 ERRFI1 IL17RE CCBE1 ADTRP C1orf52 ACSF2 LGALS3 PCGF2 RBCK1 PIM3 STAG2 GABARAPL1 CNOT8 PNPLA7 PARM1 PML SAT1 TIMP1 BLVRB CDCP1 TSC22D2 VAT1 RNF44 DXO PHF21A UHRF2 TMED1 DHRS7 TNFSF15 ZNF277 KLF7 AP4M1 SDC4 CYSTM1 HNRNPK USP2 IFITM1 MID2 PRTG OSMR WDFY2 PLD6 CREBRF TMEM53 VAMP8 ABHD14B POLR1H SRPK1 CMTM7 RALB VPS28 PTX3 MXRA7 KDM7A JMY CA5B SLU7 WFDC2 CHCHD10 ZFP64 MAN2B1 RAC2 POFUT3 EPHA2 MYO6 HEATR6 ATXN1L IER2 RNF214 LMBR1L AKR1C1 MGST3 SSPN ORAI1 YPEL3 TBC1D10A RPL22L1 TMEM156 PHACTR1 MXD1 GOLGA4 ADK SPRY2 TNFSF12 MED12 PITPNM2 CHST11 CXCL8 SELENON GSTM3 ARHGAP17 ERN1 RNF19B LAMB1 WDSUB1 THSD4 SLC2A14 EFR3B ARPC3 PAQR5 ASB1 B3GNT5 MAPRE3 ACSS2 AMN1 CLK3 MORN4 OTUD1 SERPINE1 CETN2 DNASE1L1 LAMC2 P2RX4 SACK1B GPX4 PDGFA UBALD2 AIP BCKDHA CKAP4 P4HA2 DUSP1

Column: 12935_2022_2542_MOESM1_ESM.xlsx-MDA-MET_vs_MDA-CTR-Unnamed_7
Genes (609): FLRT2 KLHDC4 LACTB2 ERCC6L H4C8 POLR3B NIFK DOLK LRRCC1 EIF5 RRP36 GPR52 TASOR ZNF587B PRPF40B MRPS18B MRPL15 HNRNPM ZNF222 THAP11 NKX6-2 PRMT7 TRIM21 ZNF354C ABHD3 DPY19L3 SPC25 HIBADH GNRH1 PHF14 ZNF302 SETMAR SLC35C1 RGPD3 CHRNA4 TTBK1 CHRNA5 MTFR1 ZC3H4 SERTAD4 NDUFA10 ZNF804A SYNCRIP RIBC2 ANKRD26 ARHGAP11B CDC25A CTR9 GOLGA1 LAIR2 RAD51 OIP5 TIMM21 ZNF613 ASAP3 SPRTN SAFB KCNQ5 PHAX SRSF6 SIDT1 EIF4A3 POLR3H NT5DC2 ALG1L2 ALDH1A2 FERRY3 ZNF268 MMACHC DBR1 ANKRD36 UTP23 SRRD HYLS1 ZNF208 SLC25A24 TAS2R50 CLN6 FLYWCH1 N4BP1 AMD1 WDR37 DEFB113 UTP4 RIC8B ZNF195 ASPM AFG3L2 TMEM184C DGCR8 ZNF197 ZNF776 ZNF43 NAT1 PUS7 UMPS MCM6 DHRS13 CRYGS SPATS2L NSUN2 EXO1 HOXB7 CCDC150 YEATS4 UTP20 PSPC1 ATAD2 CALHM5 PPME1 CTDSP1 BLM EEF2KMT ZNF780A TECPR2 MRPL1 TAF6L CTAGE8 SAMD9 ZNF829 ZNF239 PCNX3 GXYLT1 CDK13 LYSMD4 POLE2 PYCR3 CENPQ OBSCN GINS1 OGDHL ZNF138 CCNY HSF2BP DEPDC4 AP5M1 CCDC88A TRIM27 BRIP1 DDX17 INTS5 LSG1 PRIMPOL CFAP73 ZNF367 POM121 RFX7 AGGF1 ZNF512B POP4 MTRFR MCM9 NEXN TRAM2 C6orf62 ERGIC1 ZNF681 RFXAP SMARCAD1 MKI67 SLC25A13 RHOU NXF1 MT-ND6 ZNF737 ELP6 LEFTY2 FAIM ELAC1 CAVIN2 MRTO4 TRAPPC10 PDGFC CLSPN MSGN1 SF1 EDEM3 PRPF39 CTDSPL POLQ COL11A2 PDPR PPP6R3 SGTA PCARE SURF2 ERCC6L2 UHRF1 DISP1 PPP2R1B PDSS1 FUS BRCC3 SETX MRFAP1L1 KIR2DL4 MDN1 IMP3 TIMM10 NDOR1 WDR73 CTPS1 HELLS SLC27A4 PAXIP1 CDHR3 NIPAL1 REXO4 CHTF8 MRPS7 MAX VAPB FAM135A SMIM12 ZNF595 E2F8 RNF220 ASNSD1 ZNF223 AMIGO2 ANHX B3GALT6 U2AF2 SLC35E3 QRICH2 EFCAB5 SACS FGF8 IL9R SKA3 MKKS ESF1 LMO2 ZFP30 TMEM217 FBXO43 PROSER1 KCNMB3 ZHX1 CDC6 PHF23 PRMT6 LANCL2 ZDHHC3 PIBF1 RAB28 SLC12A2 CASP8AP2 RHOBTB2 TUBD1 MGME1 TBC1D24 ROCK2 GTPBP10 ORC6 SLC45A4 NOL9 ZNF782 SLC25A44 SKP2 H2AC25 ZNF439 YLPM1 SLC9A2 THAP7 NAALADL1 TADA2A CCNE2 ZNF100 LMNB1 STK38 MALT1 METTL25B TPTE ADAT1 TRAPPC12 NKRF CCT6A ZNF780B SLC10A5 ADGRD1 TAS2R10 EDNRB ATMIN CCNA2 WDR5B HCCS SLC25A26 LYPD4 ZNF75D TUBB4B CIAPIN1 WASHC5 GRWD1 ANKRD36B ZNF530 APC DCP1B MOB3A TM2D3 TRMT10C TFIP11 ALG2 UTP14A BLTP2 NAIP FAM111B CYP2R1 ZNF594 ZNF724 NUP214 BAG1 RIF1 SUZ12 TAS2R19 ZNF101 SPDL1 L3MBTL2 PPRC1 RNF40 C1QTNF3 CRLF3 DRC4 NOL11 HAP1 CHAF1B SLC35F5 MCM10 CENPN ATPSCKMT NCOA5 MSH2 CILK1 SNAI2 LGALS2 CCDC18 WDCP PHTF1 TCERG1 ZNF17 SLC35A5 ARHGAP31 TBCC SMCHD1 ZNF518B VPS13C CCNF ZNF470 HRCT1 SNRPD1 POLA1 ZSCAN5A ZNF789 MYL1 WDR74 DNA2 ZNF845 TRMT6 SMURF2 COA7 RBM45 RTKN2 SLC38A4 CYS1 HGH1 ZNF200 NDC1 SNRNP35 PPID CHAC1 TM4SF19 ZNF480 KIF24 PCNT KIFBP NAA40 ZNF665 SFXN5 ISLR MTERF2 TTF2 IFT70A GPR75 SH3BP5L NCLN THADA NRP1 ARHGEF39 AQP2 PTK2 JAZF1 XRCC2 ANKRD36C ZFP82 MPHOSPH8 ZNF587 FAM86B1 ATAD5 H2AC15 ZNF552 CYREN ZNF502 MSH6 USP9X TMEM209 SLC30A6 SF3B4 CENPO ZNF708 ZBTB24 KPNB1 EME2 PRKACB H4C5 NKAPD1 MFAP3 ADORA2B ADAMTS12 TFAM NOP58 CD3E CBX6 PCNA CHPT1 PPP1R10 ADAMTS4 CDC7 GDPGP1 CYSRT1 DARS2 PTER KIN BRF1 TOE1 SMC2 CUL3 PADI6 NSUN6 LTO1 RNF25 TGS1 ALG6 ZNF75A FNTB RBBP6 CENPE NCOA6 MRM2 TM2D2 ANKRD16 DENND2A MICALL2 HSPH1 SLC38A12 ZNF611 STXBP5 C19orf47 PRIM1 SOS1 SSTR3 MGST1 TMEM138 AFG2A LTV1 HEATR5A GCC2 POLE AIMP2 WDR3 PIGW POLA2 URB2 H4C2 CDCA2 DHX9 UNC50 MCAT MTBP FEN1 SUV39H2 C3orf62 DBF4 YAE1 TSEN2 KRT7 C2CD3 CUL5 RRS1 DNAH5 H4C1 RARS1 ZSCAN32 THEM4 PKD2 NOL6 PRKAB1 LRRC37A RAD54L PHF20L1 SMG8 ZNF486 MCM3 TARDBP SLC27A3 URM1 LRIF1 ZNF85 TRMU ZNF37A POM121C POLR1A EXOSC2 ABCE1 ZNF253 TRAK2 SCYL3 MYBL2 H2AC4 ZNF841 GINS3 ZNF415 PHAF1 UBN1 UBXN8 EIF3J ROR1 LRRC37A3 ADGRV1 SRSF1 DHRSX PTRH2 SYNM ERG FOXRED2 CTDP1 NCAN TAS2R31 BRCA2 NPIPA1 TIPIN NPAT CHMP7 BRCA1 TRIM26 DRGX DNAJA1 REV3L ARHGEF10 CPTP KIF15 DCLRE1A FAM111A ZNF12 CUL1 TRPM7 DCLRE1C RGPD4 ZNF92 HAUS6 VANGL1 PLAC8L1 KAZN ZNF71 ZNF626 GEN1 STARD7 CHAMP1 ZNF736 ANAPC7 MON1A SFPQ CARD6 CEP72 ZMYM1 STIM2 ZNF557 FBXO5 SH2D4A RIPK1 NOP14 TPH1 MOCS3 ALG5 TLE1 TAS2R14 EML5 ZNF35 PHLPP2 WDR76 GTF2H3 CCDC138 KIF11 ZFP69B CSK KIDINS220 RIOX1 CHAF1A C18orf54 SETD1A ALMS1 LINGO1 OGFOD1 PRICKLE1 FAM25A GPATCH4 ANKRD52 ZNF718 EDRF1 PDE3B

Column: 12935_2022_2542_MOESM1_ESM.xlsx-MDA-MET_vs_MDA-CTR-Unnamed_13
Genes (576): SIK1 LRRC8A SOD2 DRAM2 DAB2 DENND3 PLEKHA2 MBNL2 SRGN MCL1 LRRC75B NDRG1 YPEL2 RAP2C SRPX CSF1 PITPNM2 WBP2 EIF2S3 CBLB JAG1 CISH CTSD MAFF GAB2 NBR1 POLR1D HEATR6 RHOB DALRD3 TAPBP MAN2B1 LHPP TSC22D2 ALDH2 FOSB GYPC PPARGC1A MYC ARLN LCP1 PFDN5 ACSL5 TMEM167B IL6 SAT2 PLAG1 BACH1 AP1G2 DUSP5 POGZ BTN3A2 ATG13 KLF6 C9orf72 PAQR5 CSRP1 SAT1 ADGRG1 THSD4 ITGA5 LAMB3 ZNF277 TSC22D3 B4GALT3 CLK1 GCOM1 LMBR1L OSER1 DGKD BMP2 SIX1 TMEM158 S100A13 TRIQK SP110 RFPL4A SGK1 SPRY4 DEPDC7 BCL6 NOCT UFM1 SERTAD1 SERTAD2 GABARAPL1 DLG4 INSIG1 MIDN MEF2D SEC61G IRF1 ABCC3 MFGE8 ASB1 LIF HERPUD1 NR1D1 DUSP1 BEX5 OAF CTBP2 HLA-B DUSP6 ELL2 BHLHE40 ALDH7A1 G0S2 ACSF2 FHIP1A JUNB CCNG2 ADPRM GNAZ ARL5B CSF3 ECSCR GMFG LOXL1 TTC23 WDR48 SHANK2 MYEF2 ZBED11 AHR CHMP2A FEZ2 SEL1L3 EAF1 RBFOX3 CD274 DLC1 GABBR1 MYCBPAP PRTG AKR1C1 METRNL PML R3HDM2 TMEM71 LTBP4 ABTB2 IRF2 ALDOC TNFSF15 STAT2 C1S MZT2B SCAMP1 IFI6 MXI1 ERN1 DDIT3 CUL7 PLEKHM3 PLA2G4A PER3 IRAK2 ACSS2 ATF3 ATP6V1F JMY BDH2 RPS25 TNFRSF10B CTH HCFC1R1 ARG2 TXNIP TCP11L2 TNFAIP3 DDTL UBALD2 MZT2A CLK4 HSPA5 C12orf76 HES1 LDLR TM7SF3 ARFGAP3 EGR1 FBXO32 IDH2 UBA6 FOS USP3 PTK2B IL1RAPL1 TIPARP PPP1R3B WDSUB1 POLR3D BLVRB SPIDR EIF4A2 PHF21A TIAL1 GATA2 CHD2 PELI2 PPARG TRAPPC4 GLRX RNF19B CSF2 LEMD2 PDE4D RPL7A STK17A GPCPD1 TP53INP1 CRAT ANG MIIP POU2F1 LIPG DXO RPL36A S100A6 PLK2 BSDC1 CIRSR NRP2 SLC2A14 TGIF1 LGALS3 GADD45B CNOT8 STING1 SPRY2 PIM3 STK4 CD9 MTMR11 APOBEC3D FGD6 SQSTM1 NUP210 BCAT2 HSP90B1 BIRC3 PTX3 RAC2 VPS8 CCNB1IP1 FBXL5 C6orf136 IL1A RPS3A BCL3 WDTC1 CTSB SAA2 JARID2 KDM7A ADAMTS1 CHRM3 B3GNT5 PLD3 P2RX4 CYSTM1 BCKDHA DNAJC4 REL GRAMD1A ERICH2 KDM5C CCN2 DNAJB9 LIPH RUSC2 AKR1C3 NFKBIA TRAF3IP2 YAP1 WFDC2 CEBPB MPZL2 RSRP1 ARRDC3 RBM7 TBC1D15 RNF19A GBP2 PELI1 STK17B HSD17B7 POLR1H TGFBR3 PMAIP1 TOMM7 CREB5 OSBPL6 ZFP36 TNFRSF11A TPP1 TM4SF1 EPGN CREM DNAJC7 JUN H6PD OGA TIMP1 NOP53 CELF2 SNAI1 GRAMD1C ST3GAL1 PPM1B SERPINE2 MGST3 DDIT4 MID2 HES7 ERO1B LPCAT4 FURIN CSNK1E FAM8A1 NR4A2 PLAC1 CHMP1B SRPX2 SSPN CALCOCO1 EFNA1 ABHD14B GRAMD1B PNRC1 PER1 CDCP1 FBXO8 ARPC3 IGFBP7 SDC3 AMN1 CCN1 EPHA2 YPEL3 ETS2 MYOF GPX4 ITPRIP RFPL4AL1 RING1 MOGS GABARAPL2 PHLDA2 EPAS1 PLAUR RGS2 SH3RF2 KLF9 PAPSS1 RBM26 PTH1R C1orf52 CXCL8 VAT1 MPST KLF3 KLHL36 CIB1 TPM4 PCGF1 HEBP1 KLHL24 ZER1 F11R RALGDS PROCR SLC16A1 HNRNPK CFB ARL6IP5 TRIB1 JUND VPS28 ACOT13 MIEN1 TPD52L1 ASS1 SLC25A37 MAP9 LATS2 IER3 MAGED1 RARB CORO2A SERPINA1 MYADM QPCTL CRY2 ARHGAP17 PPDPF SLC20A1 YOD1 NFKBIZ SAA1 SIL1 ATP13A3 HLA-A PVR UBE2L6 KLF4 SDC4 RPL22L1 FAH ICAM1 ZC3H12A CST3 LRMDA PRKAB2 CXCL3 KLHL15 GLIPR1 AKR1B1 IFI16 IL1B POLD4 CSRNP1 ZBTB43 FHL1 SLC25A23 IFIH1 ERRFI1 IER5 SIAE ANXA6 CERCAM CD55 CAMLG LRP10 HINT3 ELP2 RIPK2 CLK3 KLF7 BRK1 MMP14 BBS9 RTN2 BET1 CTSH PLAAT3 NIPSNAP1 CPEB2 HSPB2 ZBTB20 CAPG GADD45A RGS3 SEMA4B MCTP1 TGOLN2 FHIT NUAK2 PNPLA7 HLA-E TEF IER2 RYBP CDA CALB2 TJAP1 MLXIP MAP3K7CL SACK1B NOL4L SERPINE1 SNCAIP RAB11FIP5 SERPINB9 CXCL1 CREBRF ARHGEF3 LDOC1 R3HDM4 PROS1 STC1 LDAF1 UBE2H PSMB9 OS9 DDT MTMR3 SNX33 LGALS3BP TTC39B PHLDA1 KYAT1 CA9 MXD1 ROPN1L THRAP3 CACNB4 H1-10 CUX1 PRSS3 PDLIM5 PPP1R15A DUSP10 CXCL2 COL6A2 STARD4 HDAC5 LGALSL FBLN5 MAPRE3 GALNT3 NAP1L1 COX7B SLC11A2 RPL27A S100A3 NR4A1 DPYD CREG1 NFYA RRAS CD276 COG5 BHLHE41 C3 OTUD1 DHRS1 MYLIP YPEL5 NR1D2 PSMC6 VGLL4 NAMPT HBP1 NAV1 HK1 CDKN1B ANKZF1 TMEM156 UGCG WWTR1 NIPAL3 GALC CLDN12 IRF9 SLC2A3 VAPA PLAT ZNF143 DBP TTLL3 BLOC1S1 TMEM53 MXRA7 SELENON FKBP14 HBEGF PIM1 FIGN ATF7 PDGFA DBNDD2 NNMT UBA1 RUNX2 IL1RAP TIFA LEPR KCTD13 RORA ZFP36L1 WDFY2 BCLAF1 GRPR GRN

Column: 12935_2022_2542_MOESM1_ESM.xlsx-MDA-MET_vs_MDA-CTR-Unnamed_21
Genes (273): LSG1 CYP2R1 ARHGAP11B RIPK1 MTFR1 TBX2 SLC35E3 TUBD1 NIPAL1 NOL11 COA7 ZNF71 RNF220 ATPSCKMT NKAPD1 ZNF107 FBXO5 NIFK ANKRD26 ZNF780A DGCR8 FAM111A RIBC2 EML5 AGGF1 ZNF587B RBBP6 C6orf62 POLR1A ZNF804A EXOSC2 IMP3 CHAF1B MRFAP1L1 ANKRD18A H4C1 NSUN6 CRLF3 ATAD2 PDPR CCNF NCOA5 TRAK2 ORC6 ADAMTS12 NUP62 NEXN NAIP GPATCH4 HSPH1 ZFP82 ZNF367 MRPL1 GABRE ZNF75A ZNF43 SFPQ PGBD2 ZNF780B MKKS ZNF253 THAP5 LTV1 ZNF302 HGH1 CWF19L1 SMCHD1 HYLS1 NDUFA10 CCDC150 ASNSD1 CLP1 ZNF776 POLR3B TRMT6 INTS5 PRIMPOL SNAI2 H4C5 TADA2A SYNCRIP ZNF100 N4BP1 SPRTN RIF1 TARDBP ERG H4C14 PKD2 SRSF1 ARHGEF39 ZNF718 VANGL1 TM4SF19 TRMU SETMAR NT5DC2 CPTP PDSS1 ATAD5 AP5M1 EIF5 ZSCAN32 SUV39H2 ZNF594 NSUN2 MCM10 LANCL2 SLC25A24 BAGE ALG1L2 TAS2R10 ZNF502 MRPL15 ZNF724 CCNE2 ZNF559-ZNF177 SETX LRIF1 THEM4 BRIP1 FAIM CCDC88A PTRH2 ALG6 CLSPN ZNF35 GPR75 PPID KIF11 PHTF1 ZNF195 UTP4 H4C15 BRCC3 TRMT10C HNRNPM CILK1 PPP1R10 TIPIN TAS2R50 UMPS SLC30A6 MGST1 BLM KCNQ5 EPC2 WDR5B ZC3H4 MDN1 FEN1 ZNF268 ZNF530 RAB28 FOXRED2 SLC10A5 XRCC2 NOP58 E2F8 CENPN ANKRD36C TM2D2 ZNF75D WDR76 PHF14 PRKACB VAPB CYSRT1 TOE1 ZHX1 YAE1 FAM111B PAXIP1 PRIM1 ZNF12 ASPM SF3B4 TAS2R14 SKP2 NSRP1 CAVIN2 PIGW PRMT6 THAP7 POLA2 GCC2 ZNF37A PHAX H2AC4 RBAK ROCK2 MCM3 SMARCAD1 TRAPPC12 ZNF782 GEN1 ZNF354C MRM2 CENPE TTF2 TRAM2 ERCC6L2 EED ZNF239 EXT1 SPC25 PDE3B TM2D3 CHAMP1 H4C8 CTAGE8 SLC45A4 POLE2 NOL9 ZNF223 ATRIP GDPGP1 CTPS1 SNRNP35 LMNB1 FBXO43 ZNF480 PDF FUS ZNF92 BRCA1 DOLK TRAPPC10 EDRF1 LACTB2 DNA2 ARHGAP31 NOL6 NOP56 ANKRD52 AIMP2 SKA3 DCLRE1C NRP1 DNAJA1 PTER BRCA2 MTERF2 CDK13 CENPO PHF23 POLR3H DCP1B SACS C3orf62 NPAT GPR52 PHF20L1 ZNF85 CDHR3 UHRF1 TRIM27 ZNF114 GINS3 THAP11 ZNF708 STARD7 KIFBP LGALS2 SETD1A ANKRD36B CSK ADGRD1 ZNF845 ZNF681 ZC3HAV1 WDCP YLPM1
